Gene lists read by software from the paper's tables and supplementary files (Rummagene). Names were converted to human gene symbols, whatever the organism studied; row order is not kept.

Genes (11): IL13, CXCL8, IL6, IL5, IL10, TGFB1, IL4, IL1B, IL17A, TNF, CCR3
Column: 1746-6148-9-193.nxml--Gene
Caption: as well as in the diseased groups and the results are shown in Table **2**  Transcription levels of different genes in digital dermatitis diseased groups (M1, M2, M3, M4) expressed as fold changes compared to the normal group (M0)CCR3IL1BIL4IL5IL6IL8IL10IL13IL17INFGTGFBTNFA

Paper: PMC3851557
